Gene lists read by software from the paper's tables and supplementary files (Rummagene). Names were converted to human gene symbols, whatever the organism studied; row order is not kept.

Genes (8): CLIC1, DDIT4, DDOST, GAPDH, MYH7, NPPA, NPPB, SNCA
Column: Table_4.DOCX-0-Target_gene
Caption: sequences for CLIC1, DDIT4, TKT, DDOST, SNCA, MYH7, ANP, and BNP are listed in **Supplementary Table 4**  Real-time PCR Primer sequences  Click here for additional data file

Genes (13): ACADM, ACAT1, ACLY, CAT, DLD, HADH, MRPL1, MRPL40, MRPL46, MRPL53, MRPS16, OXA1L, RPLP0
Column: fgene-12-670787.nxml--Gene_symbol
Caption: PPI network, 13 nodes were ranked in the top 5% and selected as hubs (**Table 2**)  Hubs in the PPI networkDLDACLYCATACADMHADHMRPL46MRPL53MRPL1MRPL40MRPS16ACAT1RPLP0OXA1L

Genes (17): ATF3, ATF4, BACH1, GATA1, GATA5, IRF2, JUND, KLF4, MEF2C, MYBL2, MYC, NFYA, NFYC, PBX3, RARA, XBP1, YY1
Column: fgene-12-670787.nxml--TF
Caption: PPI network, 13 nodes were ranked in the top 5% and selected as hubs (**Table 2**)  Hubs in the PPI networkDLDACLYCATACADMHADHMRPL46MRPL53MRPL1MRPL40MRPS16ACAT1RPLP0OXA1L

Paper: PMC8150003
